Source: Rummagene, which extracts columns of genes from supplementary tables. Genes are given as human symbols even where the study used another organism, and not in the table's order.

Genes (37): ANGPTL7 CCL16 CCL18 CCL4 CD200 CD244 CD274 CDH6 COL4A1 CPM CSF1 CTSC CTSH CXCL1 CXCL6 ENTPD2 IDUA IGFBP3 IL1R2 IL1RN IL6 KIT LIFR LTA MB MDGA1 MSLN MYOC PDGFRA PRDX1 PVR TGFBI TMPRSS5 TNFRSF11B TNFSF12 UNC5C VEGFD
Column: 13024_2024_767_MOESM2_ESM.xlsx-Supplementary_table_2-Unnamed_0

Genes (11): CCL11 CLEC5A CRTAM CST3 CXCL13 DDC GLB1 IGFBP1 IL7 ITGB2 MCFD2
Column: 13024_2024_767_MOESM2_ESM.xlsx-Supplementary_table_3-Unnamed_0

Genes (527): ABL1 ACAN ACP6 ACVRL1 ADA ADGRE2 ADGRG1 ADM AGRP ALCAM AMBP AMIGO2 ANG ANGPT1 ANGPT2 ANGPTL1 ANGPTL4 ANGPTL7 ANPEP AOC3 APLP1 APOM APP AREG ARSA ARSB ASAH2 AXL B4GALT1 B4GAT1 BAMBI BCAM BCAN BCL2L11 BOC BTN3A2 C1QTNF1 C2 CA12 CA14 CA2 CA4 CA9 CADM3 CALCA CANT1 CASP3 CCDC80 CCL11 CCL14 CCL15 CCL16 CCL17 CCL18 CCL19 CCL2 CCL23 CCL25 CCL3 CCL4 CCL8 CCN1 CD109 CD160 CD163 CD164 CD177 CD200 CD209 CD244 CD27 CD274 CD300C CD300LF CD38 CD4 CD40 CD46 CD48 CD58 CD59 CD69 CD74 CD79B CD83 CD84 CD93 CD99L2 CDCP1 CDH1 CDH2 CDH3 CDH6 CDON CEACAM1 CFC1 CFHR5 CGA CHI3L1 CHIT1 CHL1 CHRDL2 CKAP4 CLEC11A CLEC14A CLEC5A CLEC7A CLMP CLSTN2 CLSTN3 CLUL1 CNDP1 CNTN1 CNTN2 CNTN4 CNTN5 CNTNAP2 COCH COL18A1 COL1A1 COL4A1 COLEC12 COMP CPA1 CPA2 CPB1 CPE CPM CPXM1 CR2 CRELD2 CRH CRHBP CRIM1 CRISP2 CRTAC1 CRTAM CSF1 CSF2RA CST3 CST5 CST6 CSTB CTSC CTSD CTSF CTSH CTSL CTSO CTSS CTSV CTSZ CX3CL1 CXADR CXCL1 CXCL10 CXCL11 CXCL13 CXCL16 CXCL5 CXCL6 CXCL8 CXCL9 DAG1 DCBLD2 DCN DDAH1 DDC DDR1 DFFA DKK3 DLK1 DLL1 DNER DPP10 DPP4 DPP6 DPP7 DRAXIN DSC2 EDA2R EDAR EDIL3 EFEMP1 EFNA4 EGFL7 EGFR ENG ENO2 ENTPD2 ENTPD5 ENTPD6 EPHA2 EPHB4 EPHB6 ERBB2 ERBB3 ERBB4 ESAM ESM1 EZR F11 FABP4 FAM3B FAM3C FAS FASLG FCER2 FCGR2A FCGR3B FCN2 FGF19 FKBP4 FLRT2 FOLR1 FOLR3 FRZB FSTL3 FUCA1 FURIN GAL GALNT10 GALNT2 GAS6 GDF15 GFRA2 GFRA3 GLB1 GLO1 GPC1 GPNMB GRN GUSB GZMA HAVCR1 HAVCR2 HGF HS6ST1 HSPG2 ICAM1 ICAM2 ICOSLG IDUA IFNGR1 IFNLR1 IGF1R IGF2R IGFBP1 IGFBP3 IGFBP6 IGFBP7 IGFBPL1 IGSF3 IL10RB IL12B IL13RA1 IL17D IL17RA IL17RB IL18 IL1R1 IL1R2 IL1RN IL27 IL36R IL6 IL6R IL7 ITGAV ITGB1 ITGB2 ITGB5 ITM2A JAM2 KAZALD1 KIT KITLG KLK10 KLK11 KLK13 KLK6 KLRD1 KYAT1 KYNU LAIR1 LAIR2 LAMA4 LAYN LGMN LIFR LILRB1 LILRB2 LILRB4 LILRB5 LPL LRIG1 LRP11 LRRN1 LTA LTBP2 LTBR LYN LYVE1 MANF MARCO MATN2 MATN3 MB MBL2 MCFD2 MDGA1 MEGF9 MESD MET METRNL MFAP5 MFGE8 MIA MIF MILR1 MMP10 MMP2 MMP3 MMP7 MOG MSLN MSR1 MYOC NAAA NADK NBL1 NCAM1 NCAN NECTIN2 NECTIN4 NGF NID1 NID2 NOMO1 NOTCH1 NPDC1 NPPC NPTXR NRP2 NTRK2 NTRK3 NUCB2 NUDT5 OMD OMG OSMR P4HB PAG1 PAM PAMR1 PAPPA PARK7 PCDH17 PCOLCE PCSK9 PDGFRA PDGFRB PEAR1 PEBP1 PECAM1 PGF PGLYRP1 PILRA PILRB PLAUR PLTP PLXDC1 PLXNA4 PLXNB1 PLXNB2 PLXNB3 PODXL PODXL2 PON2 PPIB PPP1R2 PRCP PRDX1 PRELP PROC PRSS2 PRSS27 PRSS8 PRTG PTK7 PTN PTPRF PTPRS PVALB PVR QDPR QPCT RARRES2 REG1A REG4 RELT RET RGMA RGMB RNASE3 ROBO1 ROBO2 ROR1 RSPO1 RSPO3 RTN4R S100A11 SCAMP3 SCARA5 SCARB2 SCARF1 SCARF2 SDC1 SDC4 SELL SELP SELPLG SEMA3F SEMA4C SEMA7A SERPINA5 SERPINA7 SERPINB6 SEZ6L SEZ6L2 SIGLEC1 SIGLEC10 SIGLEC7 SIRPB1 SIRT2 SLITRK2 SLITRK6 SMOC2 SMPD1 SNAP29 SOD1 SOD2 SORCS2 SORT1 SOST SPARC SPARCL1 SPINK1 SPINT1 SPINT2 SPOCK1 SPON1 SPON2 SPP1 SPRY2 ST6GAL1 STC1 STX8 SUMF2 TACSTD2 TAFA5 TCN2 TEK TF TFF2 TFF3 TFPI TFPI2 TGFA TGFBI TGFBR2 TGFBR3 TGM2 THBS2 THBS4 THOP1 TIE1 TIMD4 TIMP1 TIMP4 TINAGL1 TLR3 TMPRSS5 TMSB10 TNFRSF10A TNFRSF10B TNFRSF10C TNFRSF11A TNFRSF11B TNFRSF12A TNFRSF13B TNFRSF14 TNFRSF19 TNFRSF1A TNFRSF1B TNFRSF21 TNFRSF4 TNFRSF6B TNFRSF9 TNFSF10 TNFSF12 TNFSF13 TNFSF13B TNR TNXB TPP1 TREM1 TRRAP TUBGCP5 TXLNA TXNDC5 TYRO3 UNC5C VASN VCAM1 VCAN VEGFA VEGFD VSIG4 VWC2 WFDC2 WFIKKN2 WIF1 WNT9A XCL1 XG YES1
Column: 13024_2024_767_MOESM3_ESM.xlsx-ED_Table_1_final-Unnamed_0

Paper: PMC11552178
